Paper: PMC3930919
Source: Rummagene, which extracts columns of genes from supplementary tables. Genes are given as human symbols even where the study used another organism, and not in the table's order.

Column: v1.xml-Table_2-Unnamed_0
Genes (8): FHOD3 FHDC1 DAAM1 FMN1 DAAM2 FHOD1 FMN2 FMNL3
